Paper: PMC12082020
Source: Rummagene, which extracts columns of genes from supplementary tables. Genes are given as human symbols even where the study used another organism, and not in the table's order.

Column: ANA-97-1122-s001.docx-3-Gene
Genes (12): DCTN1 KIF5A MATR3 NEK1 OPTN PFN1 SETX SIGMAR1 SOD1 SQSTM1 TARDBP TBK1
